Paper: PMC6916035
Gene lists read by software from the paper's tables and supplementary files (Rummagene). Names were converted to human gene symbols, whatever the organism studied; row order is not kept.

Column: 12957_2019_Article_1755.nxml--Gene
Caption: the PPI network with a connectivity degree > 10 were identified using the CentiScaPe v**2**  Detailed information on the 11 hub genes identified in the PPI networkFN1CCND1METRUNX2IRS1SERPINA1KRT19FGFR2MUC1NCAM1WFS1
Genes (11): CCND1, FGFR2, FN1, IRS1, KRT19, MET, MUC1, NCAM1, RUNX2, SERPINA1, WFS1

Column: 12957_2019_Article_1755.nxml--Overview
Genes (6): CCND1, FN1, KRT19, MET, NCAM1, RUNX2
